Source: Rummagene, which extracts columns of genes from supplementary tables. Genes are given as human symbols even where the study used another organism, and not in the table's order.

Genes (142): ABHD14A, ACSS1, ACTR3, ADM, AHNAK, AQP1, ARHGAP30, ARHGEF10, ARHGEF4, ARNT, ARRDC2, ATP5PB, ATP6V0E1, BIRC6, BPIFA1, CARD8, CCL2, CD14, CD276, CD37, CD74, CDC42, CDC50A, CHRDL1, CLEC2B, CMAS, COG4, COG5, COL4A2, CTSB, DLG2, DNAJB1, DOCK4, DST, DYNLT1, EGR1, ENTREP1, FGD3, FKBP2, FNBP1L, FOXA1, GADD45B, GLUL, GNS, GPRASP2, GTF2I, HLA-DQA1, HSPA1A, IPO4, ITGB1BP1, ITPKB, KIAA1217, KLF4, KLHL17, LAPTM4B, LGALS3, MEST, METRNL, MKKS, MRGPRF, MRPL37, MRPL49, MTUS1, MYH9, MYO18A, NAGLU, NAMPT, NAXE, NEK4, NFIL3, NHLH2, NHLRC2, OTUB1, PAK2, PDC, PDE8A, PDIA2, PDIA4, PDZD11, PITPNM2, PLPBP, PODN, POLD3, POLR3H, PPP1R12B, PSMA7, PTP4A2, PTPRF, PTTG1IP, QSOX1, RAB32, RARRES1, REEP5, RHOB, RPL4, RPL6, RPS3, RTKN2, SAFB2, SCMH1, SERP1, SFTPA1, SFTPA2, SH3BP2, SIN3B, SKA2, SLC11A2, SLC25A22, SLC25A4, SLC2A3, SMARCA4, SNCG, SPATS2, SPP1, SRI, SYNCRIP, SYNM, TAL1, TBCA, TCEAL9, TENT5A, TES, TIMM8B, TLN1, TM4SF1, TMBIM1, TMC8, TMEM125, TMEM98, TPD52L1, UBB, USP14, VDAC3, VPS28, YBX3, YLPM1, ZBTB38, ZCCHC4, ZDHHC11, ZFP36, ZNF496, ZNF627
Column: pone.0005134.s005.xls-Differentially_expressed-Symbol
Caption: down regulated transcripts in the progressive group ( Figure 3A , Table 2 and **S3**)  Differentially expressed genes in progressive group(0.06 MB XLS)  Click here for additional data file

Genes (46): ARHGAP30, ARHGEF4, ARRDC2, BPIFA1, CCL2, CD37, CDC50A, CHRDL1, CMAS, CTSB, DNAJB1, DST, EGR1, ENTREP1, GADD45B, GNS, GTF2I, HSPA1A, IPO4, ITGB1BP1, KLF4, LAPTM4B, MEST, METRNL, MYO18A, NEK4, NHLRC2, PAK2, PITPNM2, REEP5, SFTPA1, SFTPA2, SIN3B, SLC11A2, SMARCA4, SNCG, SPATS2, SRI, TAL1, TBCA, TENT5A, TM4SF1, TMEM125, YLPM1, ZCCHC4, ZFP36
Column: pone.0005134.s005.xls-Table2_PlosOne_submission-Symbol
Caption: down regulated transcripts in the progressive group ( Figure 3A , Table 2 and **S3**)  Differentially expressed genes in progressive group(0.06 MB XLS)  Click here for additional data file

Genes (214): AASDHPPT, ABCC5, ABLIM3, ACADVL, ACP3, AFTPH, AHR, AKAP1, ALKBH4, ANAPC10, ANAPC5, ANAPC7, ARHGEF12, ARMCX3, ARPP19, ASCC3, B4GALT1, BAZ1B, BCLAF1, BCO2, BMP4, C14orf119, C19orf53, C7, CAB39, CACTIN, CBX1, CCND2, CD96, CDK14, CFH, CGNL1, CHMP2B, CIRBP, COL14A1, COL15A1, COL16A1, COL18A1, COL3A1, COL6A2, COLEC12, CORO1C, CPSF6, CPXCR1, CSNK1A1, CYBRD1, DCLRE1C, DDR2, DENND6B, DES, DNAH14, DNAJC10, DOCK1, DPAGT1, DPYSL3, ECHDC1, ECHDC2, EDC3, EGLN1, EIF3E, EMC2, ENAH, ESAM, EXOC1, FBXO40, FKBP3, FOXJ2, FOXP1, GADD45GIP1, GBA2, GLTP, GMFG, GNPTG, HADHB, HINT3, HNRNPA1, HNRNPA3, HOOK2, HSDL2, HSPA4, HSPA9, HSPH1, IGBP1, IGFBP5, ILK, IRAG1, ITPR1, JADE1, JCHAIN, KANSL3, KAT2A, KLHL2, KRIT1, LRBA, LSS, MAGED4, MAP3K7CL, MARCKS, MBTPS1, MED12L, MEGF6, METTL8, MSRB3, MTHFD1, MTIF3, MXRA5, MYSM1, NDUFV2, NID1, NIPSNAP2, NRBP2, NRN1L, NUDT4, OSGEP, PAN3, PARP4, PARP6, PATL2, PDCD4, PDE4D, PEDS1-UBE2V1, PHC1, PHLDB2, PJA2, PLEKHO2, PLXNB2, PNPLA4, POFUT1, POR, PPP1R12A, PREPL, PRP4K, PRSS23, PSMA1, PSMG3, RAB11A, RBM8A, RCN2, RNF121, RNF146, RO60, RSL1D1, RSU1, SARNP, SEC61A1, SELP, SEMA3C, SERPINF1, SET, SETX, SFRP2, SHC1, SIPA1L3, SLC1A6, SLC30A9, SLC39A9, SLN, SMURF2, SNAPC4, SOD2, SORBS1, SORT1, SPATA7, SS18L2, SSBP2, SSR3, ST3GAL5, STAP2, STX12, TACC2, TAF11, TAF7, TAPBP, TARDBP, TBC1D3, TCF25, TEAD1, THY1, TIA1, TIMP1, TMA7, TMEM134, TMEM181, TMEM45A, TMSB4X, TMX3, TNK2, TNPO2, TNRC6A, TOPORS, TRAPPC1, TRIM2, TRIM25, TRIP12, TRNAU1AP, TTC1, TXNDC15, UACA, UBE2D3, UBTF, USP22, VAPB, VWA1, WASHC3, WDR70, WEE1, WWC2, XKR9, XRCC5, ZEB1, ZNF468, ZNF655, ZNG1B, ZRANB2
Column: pone.0005134.s004.xls-293_mapping-Gene_Symbol
Caption: list of 293 transcripts tags of which 244 matched to well defined genes ( **Table S2**)  Genes over expressed in IPF when compared to normal lung.(0.07 MB XLS)  Click here for additional data file

Paper: PMC2661376
